Paper: PMC10303321
Gene lists read by software from the paper's tables and supplementary files (Rummagene). Names were converted to human gene symbols, whatever the organism studied; row order is not kept.

Column: 12967_2023_4294_MOESM1_ESM.docx-1-Pro-inflammation
Caption: The present study included **1**  Additional file 1: Figure S1. The diagnostic criteria of ACLF in this study. Figure S2. The flow diagram for the scRNA-seq of NPCs in the livers. Figure S3. The basic scRNA-seq analysis showed a significant increase of Mono/Mac in ACLF livers. Figure S4. The KEGG and GO analyses for cluster Mono1 and Mono4. Figure S5. The gene enrichment analysis of the upregulated genes along the pseudotemporal trajectory from Mono2 to Mono1. Figure S6. The expression of CD14 on selected monocytes in stimulation test. Table S1. The clinical data of cirrhosis and ACLF patients. Table S2. The markers of proinflammatory/anti-inflammatory macrophage genes
Genes (109): ADORA2A RAB32 SNX10 PARP9 ISG20 CFLAR SLC15A3 MEFV PTGS2 IL15RA CPD ACSL1 ITGAL TAP2 HCK GCH1 RSAD2 FLNB TRIM25 DUSP2 IL1RN VCAN AGTRAP IFI35 NOTCH1 PSMB8 MITD1 RBPMS VASP PSTPIP2 GADD45B PDPN PELI1 CCND2 EIF2AK2 SERPINE1 DHX58 AGRN EHD1 TNIP1 MTDH SOD2 LCN2 ZUP1 INHBA NUPR1 JAK2 ZBP1 DENR IFIH1 SERPINB2 SOCS3 BATF2 CD38 CD14 EBI3 PTGES TRAF1 TAPBPL SLCO3A1 ICAM1 CCRL2 TLR2 RNF114 ST3GAL3 PILRA SNX20 NFKBIZ NFKBIA NFKB2 MAP3K5 SLC25A37 ELL2 IRF9 CD40 GPR84 SAMSN1 JDP2 CD274 GRAMD1A HDC PSMB9 SYK ITGA5 BIRC3 IRF7 ARG2 IL17RA BATF DDX60 IFNAR2 CXCL16 CD86 NFKBIB STAT2 GGCT SLC31A1 LMO4 MMP14 VCAM1 STAT1 IL12A MET OAS3 SKIL TNFRSF1B IL12B GAS7 IFIT2

Column: 12967_2023_4294_MOESM1_ESM.docx-1-Anti-inflammation
Genes (63): CHIT1 PSAP MSR1 ACP5 CD9 FABP5 CD81 PRDX1 APOE VAT1 BCAP31 RMDN3 DBI SERPING1 C1QA C1QB LGALS3BP APOC2 TIMP2 CD63 SPARC RNASE1 GSN CD59 CTSZ CTSK LIPA IFI27 TREM2 MARCO GM2A CTSD GPNMB GRN LAMP1 CSTB SRGN C1QC LY6E A2M ACE APOC1 ABHD12 CHI3L1 PLA2G7 GALM ANXA2 IFI6 LGALS3 FTL RARRES1 PLD3 CTSB TNS3 CAPG CYP27A1 SCD CTSL GCHFR LGMN NUPR1 LPL HEXB
